Gene lists read by software from the paper's tables and supplementary files (Rummagene). Names were converted to human gene symbols, whatever the organism studied; row order is not kept.

Genes (413): GJC3, KCNS3, SLC2A14, KCNK10, KCNC4, CLDN3, ATP6V0C, ATP2B2, TRPV6, TRPV1, CHRNA3, ATP6AP1, SLC26A6, ATP6V0E1, GRID1, NHERF1, KCNJ12, GRIN2C, GLRA2, SLC15A2, CHRND, SLC46A3, P2RX7, SLC9B1, GRIK5, ATP6V1C2, MCOLN2, SLC38A1, KCND3, KCNG4, BEST1, CACNB3, OTOP1, CLCN1, ATP6AP2, KCNK1, SCNN1A, SLC16A7, CLCC1, TRPM2, CHRNA4, CA1, P2RX1, KCNH8, SCN7A, KCNC3, SLC26A7, GJA8, KCNJ11, ATP6V1E2, TRPM8, CLIC1, GJB5, GRID2, SLC9A2, SLC2A6, CLIC4, KCNK3, SCN10A, ASIC5, SLC26A3, ATP4A, ATP6V0D1, ATP6V0A1, ATP6V1G1, CHRNB4, AQP12B, P2RX3, SLC4A5, KCNK7, GRIN1, SLC26A5, SLC4A10, SLC2A13, SLC26A9, SLC2A5, GRIN2A, WNK1, ATP2A3, SCN5A, CLDN12, AQP5, SLC2A1, PKD2L1, ASIC4, KCNK5, GJC1, SLC7A8, HTR3C, GJA1, KCNH1, ATP6V1B1, KCNN4, SLC7A5, AQP1, SLC4A11, KCNQ4, GJD3, PIEZO2, GJC2, KCNK2, CLDN1, KCNK17, SLC26A8, KCNS2, GRIN3B, SLC16A5, GJB4, KCNQ5, SLC15A4, KCNG2, KCNN3, KCNE3, CA12, VDAC3, TRPM5, ASIC3, KCNIP4, SLC1A5, PACC1, P2RX5, SCN2B, SLC4A3, SCN4A, AHCYL1, SLC2A7, GLRA3, GRIK2, AQP8, CLIC2, ANO2, CA7, SLC4A9, CA3, TRPC7, ATP6V0A4, SCN9A, HVCN1, SLC9A4, ATP1B3, PKD2, AQP11, KCNJ6, ATP2C1, CHRNA10, AQP7, SLC36A4, KCNMB3, KCNC2, ATP6V1B2, SLC9C2, KCNK6, TRPV5, KCNK18, CHRNB1, CLIC3, SLC12A2, CACNG4, SLC6A14, HCN1, TRPV2, KCND1, CA6, CHRNB3, RYR3, SLC4A2, SLC38A2, SLC7A9, VDAC1, KCNG3, SCN1A, CA9, KCNH5, CLCN4, KCNJ9, SLC46A1, KCNV2, SLC5A2, ATP2B3, VDAC2, SCNN1B, ASIC1, ATP2C2, MCOLN1, SLC9A9, SLC26A2, ATP1B1, AQP3, GRIA1, ATP2B4, SLC38A4, CA14, KCNJ8, SLC9A7, P2RX2, CA5B, KCNK9, ATP12A, SCN2A, CHRNE, TRPC1, ZACN, SLC16A8, CLCN6, CHRNA9, CA4, KCNJ4, KCNH7, RYR2, SCN11A, SLC2A12, ATP6V1G2, TRPC5, AQP2, KCNE1, SLC46A2, ATP6V0E2, KCNJ1, CHRNA7, ATP1A1, TRPC3, PIEZO1, CLCN2, GJB1, GRIA3, SLC7A10, GJB7, TRPM3, CLIC6, SLC4A7, KCNMB1, KCNMB4, GRIK3, CLCNKA, GJA9, SLC38A3, SLC9A5, KCNU1, CHRNA1, KCNE5, SLC9A1, CLCN5, SLC15A1, TRPC4, CLCN7, KCNMB2, SLC16A4, ATP6V1F, KCNK4, SLC16A3, GJD4, TRPM7, SCNN1G, KCNIP1, TRPV3, NALCN, CFTR, KCNH2, SLC7A7, KCNQ3, BEST4, KCNH4, KCNJ2, SCNN1D, KCNJ13, SLC2A4, KCNT1, CA11, KCNJ15, BEST2, TRPV4, GJA4, AQP9, CA8, SLC7A2, KCNK16, SLC9A6, ATP2B1, CLCNKB, CLNS1A, AQP6, KCNB2, CHRNA5, AQP10, SLC5A1, GRIN3A, SLC7A1, HTR3A, GLRB, KCNN1, ATP6V1G3, KCNT2, SLC2A8, KCNQ2, SLC4A1, SLC6A9, PKD2L2, KCNS1, HTR3E, HTR3D, NHERF2, KCNH6, KCNK12, TRPC6, GJB2, SLC9A8, P2RX6, KCNMA1, HCN4, SLC16A10, P2RX4, KCNN2, TRPM4, KCNH3, GRIK1, KCNJ10, ATP6V1C1, ATP2A2, SLC2A10, KCNRG, SLC2A11, CACNG6, SLC6A6, CA10, GRIA4, ATP6V0A2, KCNV1, SLC2A3, KCNE4, KCNJ16, TPCN2, KCNG1, CLDN7, SLC36A1, KCNJ3, CA2, SLC4A8, TRPA1, SLC26A11, GLRA1, SLC26A4, ATP6V1A, SCN4B, KCNB1, DUOX1, GJB3, SLC16A9, RYR1, KCNE2, CA13, SLC7A6, CHRNA6, HTR3B, KCNC1, GJA10, SLC15A3, SLC9C1, PKD1, CHRNB2, CLDN4, TPCN1, HCN2, SLC9A3, ATP6V1E1, SLC38A5, GRIA2, KCNF1, CLCN3, ASIC2, ATP6V1H, SLC4A4, CA5A, KCNK13, ATP6V0B, KCNK15, AQP4, TRPM1, SLC2A9, BEST3, SCN8A, GRIN2B, GJB6, KCNIP3, SLC4A1AP, KCNQ1, SLC9B2, GJA3, ATP6V0D2, MCOLN3, TRPM6, SLC26A1, GJA5, SLC2A2, DUOX2, KCND2, ATP4B, SLC16A1, SLC12A1, CHRNA2, GJD2, KCNJ14, SCN1B, KCNIP2, ATP6V1D, GRIK4, KCNJ5, HCN3, SCN3B, CHRNG, CLIC5, ANO1, SCN3A, GRIN2D
Column: pnas.2119759119.sd04.xlsx-Transporter-Curated_transepithelial_electrolyte_transporter

Genes (325): CLIC3, KCNJ10, SLC46A3, ATP12A, SLC15A2, KCNJ13, GJB3, GJB7, CHRNA4, ASIC2, ATP4A, GRIA2, CHRNB4, ATP2B1, HTR3E, CA4, CA8, SLC4A4, NAT2, SLC4A8, CA9, KCNK7, AQP5, CLIC2, NALCN, CA5A, ATP2B3, OTOP1, GRIN2C, KCNK6, SLC15A1, SLC12A2, ATP6V0A1, ATP6V1H, SCN2A, SAT1, SCN2B, BEST3, HTR3C, GJB4, KCNK2, CHRNE, GRIK5, SLC4A1, SLC2A7, SLC9B2, SLC7A7, CLCNKB, CA12, KCNK15, PIEZO1, GRIN2B, NHERF1, AQP11, ATP6V1B2, HVCN1, SCN5A, TRPA1, GRIK1, TRPV2, HTR3D, HCN1, CHRNB1, AQP9, SCN3B, SCN8A, GJB6, KCNJ14, CLDN7, GRIN2A, HCN4, CHRNA9, ATP6V0E1, SLC26A8, RYR2, SCN9A, CA5B, SLC9A8, SLC9A9, SCN7A, SLC7A10, CLCNKA, ATP6AP1, P2RX1, ATP6V0D1, DUOX1, CLCN1, ATP6V1G3, SLC7A6, ATP6V0A4, GJB1, SLC2A4, SLC12A1, KCNS1, ATP6V1F, P2RX5, GRID2, TRPM1, GJD2, SLC9A3, ATP6V1E2, KCNH1, GRIA1, SLC16A10, AQP4, GRIN3B, GJA9, CLCN3, SLC7A8, GJC2, ATP6V1G1, SLC2A1, CHRND, ASIC5, CLCN4, GJA4, KCNH5, SLC2A3, SLC26A9, AQP10, KCNK13, CHRNA6, SLC9A5, ATP6V0B, HTR3A, TRPC4, GJD4, SLC6A6, AQP3, ATP6V1A, AQP8, AQP2, ZACN, TRPM8, ATP6V1C2, MCOLN2, SLC7A2, ATP6V1B1, HTR3B, SLC26A3, ATP6V1G2, KCNQ1, ANO1, SLC9B1, CA7, KCNJ16, GRIK2, ATP2C1, KCNN2, AHCYL1, GRID1, KCNU1, CA10, CLDN1, KCNJ4, CA3, SLC7A5, SLC4A9, KCNK3, VDAC3, MCOLN3, P2RX6, ATP6V0E2, TRPM7, KCNRG, PKD2, GRIK4, ATP6V0A2, WNK1, GRIN2D, GLRA1, SLC2A5, SLC9A7, SCN3A, GJA10, CLDN12, VDAC1, ATP6V1E1, BEST4, AQP6, ATP2B4, CA2, CLIC6, CLCN7, TRPC6, AQP1, P2RX4, SLC16A9, HCN2, TRPM4, GJA1, KCNK17, CLCN5, CA13, KCNE5, CHRNA7, SLC46A2, ATP6V0C, AQP7, SCN4A, KCNJ12, SLC9A4, PKD2L1, TRPC5, GRIA4, CHRNB3, KCNQ5, KCNK18, CLIC4, KCNN3, BEST2, GJC1, SLC5A1, ATP6AP2, SLC7A1, GJA3, TRPM3, CLIC1, GJD3, GLRB, CFTR, KCNV2, TPCN2, SLC9A6, SLC6A14, ATP6V0D2, SLC4A1AP, CLDN3, TRPC3, SCN4B, P2RX2, ATP2A3, SLC38A5, HCN3, KCNK16, ATP2A2, SCN10A, P2RX3, SLC38A3, SLC2A14, P2RX7, TRPM5, GLRA3, CLDN4, CHRNG, CHRNB2, SLC2A2, ATP4B, CA1, TRPM2, SLC2A12, CHRNA2, KCNK10, RYR3, BEST1, SLC38A2, KCNJ15, ATP2C2, CHRNA10, ATP6V1C1, CA6, SLC5A2, CLNS1A, CA11, KCNE1, KCNN4, SLC9A1, KCNE3, ATP6V1D, TPCN1, ATP2B2, GRIA3, DUOX2, GJA5, TRPM6, KCNK12, GJA8, SLC2A11, CHRNA3, KCNK4, SLC2A6, NHERF2, RYR1, ASIC4, SLC36A4, CA14, CACNG6, TRPV3, GJB2, GLRA2, KCNK5, TRPV1, GRIK3, GJB5, CACNB3, ASIC1, SCN1A, GJC3, CLCN6, SLC16A7, KCNN1, MCOLN1, CLIC5, PACC1, SLC26A2, CACNG4, SLC2A13, TRPV4, CHRNA1, VDAC2, KCNK9, KCNB1, KCNK1, CHRNA5, AQP12B, SCN1B, SLC4A3, GRIN1, KCNJ11, GRIN3A, PKD1, SLC9C2, TRPC7, PIEZO2, SLC9A2
Column: pnas.2119759119.sd04.xlsx-Transporter-Unnamed_1

Genes (538): IGLL1, IFNB1, DEFB105A, BPIFB2, IFNL1, IFIT5, UNC93B1, IL10RB, DEFB113, GSDMB, SHC1, HTN1, CXCL6, DHX9, MUL1, PGLYRP3, APOBEC3D, PCBP2, LCE3B, RNF125, IFNA7, RIOK3, HTN3, TRIM44, CLEC6A, GSDMD, TLR2, BNIP3, POLR3F, OAS2, PF4, MMP12, CST11, HRG, POLR3A, ZG16, C5AR1, OPTN, POLR3E, TNFRSF1A, MUC7, EPHA2, FGA, DDX1, PLSCR1, VGF, IRF5, TBK1, BIRC2, TICAM2, DEFB130B, HERC5, IL2RA, IFI16, LOC102724971, SYT11, CXCL5, ABCF3, IRGM, TRIM25, RNF216, ISG15, DEFB134, LCN2, ELANE, CFP, ATG7, IRF8, IL36RN, AICDA, IFI6, RPL39, CEBPB, TLR9, MAVS, IRF7, SKP2, ADGRB1, RNASE7, PGLYRP2, KLK3, MAP3K14, HMGB2, CCL20, OAS3, IFNA1, NLRP1, EXOSC5, AIM2, TSPAN6, IL23A, TRAF3IP2, JAGN1, BPI, ILF3, RNF26, PMAIP1, CXCL2, IFNK, IL4, LBP, IL33, UNC13B, IFNA14, POLR3K, FCN2, WFDC5, WFDC10B, PTPRC, IFNA16, NLRP9, DEFB129, IFT54, PLA2G6, DEFB104A, TREM2, KCNJ8, LSM14A, DHX58, DEFB106A, IL6R, SETD2, IFNA6, EPX, CTSG, ELMOD2, IFNA10, CXCL9, ARG1, POLR3C, ACP5, BECN1, DEFB114, PF4V1, DEFB109B, IFNE, CGAS, WFDC10A, CNOT7, STATH, ITLN1, H2BC12L, PPBP, HAMP, TLR4, DEFB124, WFDC2, PRF1, WFDC3, FGR, CCL13, DROSHA, DHX36, APOBEC3F, GALP, DEFB103A, CXCL8, AIMP1, SPAG11A, RSAD2, ITCH, CLEC4D, REG1A, TNF, DEFB1, ISG20, RNASE2, IFI44L, ERH, ZMPSTE24, FCN3, LYST, DEFB131A, DEFB135, SERINC5, SIGLEC16, DEFA3, PRSS3, PRB3, IL27RA, ACOD1, LTA, PRSS2, ADAR, ZNF175, COCH, WFDC13, STAT2, TICAM1, SEC14L1, GLIS2, RNASE8, TRIM22, EPPIN, MPEG1, IL1B, TRIM15, BPIFA2, HYAL2, PLAC8, APOBEC1, WFDC11, GBP2, TIRAP, HLA-E, SEMG2, SPN, APOA4, H2BC21, GSDMC, DEFA6, POLR3B, USP17L2, ABCE1, TLR7, SERINC3, RNASE6, NLRC4, IFI27, ROMO1, LYG1, KLK5, APOBEC3B, LILRB1, GBP6, DEFA1, GRN, HMGN2, PGC, DDX60, DEFB125, BPIFA1, CD207, MR1, TNFSF8, ANXA3, CST9L, BCL2L1, IFNL4, TNFAIP3, REG3A, POLR3D, APOBEC3C, TREX1, IL21, DEFB132, NLRC5, IFNA17, IRF2, DEFB107A, IFNL2, DEFB4A, H2BC10, LALBA, IFNA21, POLR3H, CXCL3, LYG2, REG1B, FAM3A, GNLY, CXCL13, IL22RA1, IFNA5, NOD1, TRAF3, RPS19, DEFB136, ADAM17, NOD2, TLR6, NLRX1, SSC5D, CHGA, IL6, DEFA4, GBP1, LCE3A, DEFB116, SLFN13, BCL2, STAB1, HLA-A, WFDC12, RAB14, G3BP1, MX1, IFIT2, LYZL4, LYPD8, TLR5, SYK, DDIT4, BCL3, PARP9, CXCL1, IL12A, CXCL10, IL17RC, DDX21, LEAP2, S100A7, IL17A, TLR8, LYZL1, SFTPD, PLA2G5, MPO, SEH1L, RNASE3, DDX17, KLK7, PRG2, DEFB119, F2, IRF1, TARBP2, SEMG1, SPINK5, ADAMTS5, ZMYND11, IFNA8, PGLYRP4, DEFB121, IFNL3, H2BC12, IFIT3, IGL, DCD, TLR3, TRIM38, REG3G, IFNA2, CEBPE, APOBEC3G, IL10, IFNG, COTL1, TMF1, ANKRD17, IFIT1B, PLA2G2A, AGBL5, FADD, DEFA5, FLNA, SELP, CD160, GPR15LG, SLPI, GBP7, DMBT1, USP15, EXOC1, DEFB128, DEFB110, HAVCR2, IRF9, CXCL11, IL27, NAIP, P2RX7, S100A8, CLEC4E, FAM111A, PPP1R11, NCBP3, KLRK1, CRCP, KRT6A, OPRK1, EIF2AK4, DEFB123, NOTCH2, ZCCHC3, DTX3L, SAMHD1, IL17RA, IFITM1, LTF, ILRUN, APOBEC3H, BPIFB1, STING1, FCER1G, GSDMA, MICA, GPAM, MYD88, IFNA4, RNASE1, CYBA, CXCL14, HP, PUM2, S100A14, SHFL, CRP, PRKCD, JCHAIN, GAPDH, OAS1, SIN3A, BIRC3, UFD1, RTP4, MOV10, SLFN11, TRIM5, ZDHHC1, RNF135, NPLOC4, FCGR1A, BNIP3L, NR1H4, NLRP10, HTRA1, LOC102723407, IFNW1, TRIM56, DNAJC3, FOXP1, DEFB131B, FPR2, ABCC9, IFNAR2, AGBL4, IFITM3, CARD9, IL12B, IFIH1, SPAG11B, RIGI, NOS2, RIPK2, NLRP3, SPON2, CAMP, GPATCH3, MICB, PPP2R3C, PLA2G1B, STAT1, SLAMF8, PDE12, TRIM52, IFNLR1, IL15, SELENOK, WFDC9, MBL2, PRKD1, LYZL6, TRIM11, FGB, COLEC11, LACRT, PRPS2, APOBEC3A, GBP4, PYCARD, RAB1A, GBP3, F2RL1, MX2, NT5C3A, RAG2, DEFB115, TRIM34, EXOSC4, UNC13D, TSPAN32, OASL, CLU, CST9, ZC3H12A, LCE3C, TRIM6, SPACA5, DDX41, CD36, COLEC12, PI3, S100A12, IGLL5, ARG2, ZC3HAV1, NOP53, IFIT1, PDZD11, FGL2, H2BC11, DEFB130A, PML, DEFB108B, IFITM2, ADARB1, PPM1B, ATP7A, MAPKBP1, RPL30, RBPJ, SPACA3, PTPN22, TNFRSF14, LYZL2, IL12RB1, IRF3, DEFB126, PUM1, DEFB118, SLC11A1, LPO, SERPINE1, SIRT2, TTC4, BST2, CD4, DEFB112, ZDHHC11, POLR3G, C1QBP, TUSC2, PGLYRP1, DEFB127, TKFC, AZU1, EIF2AK2, LYZ, PQBP1, CD40, S100A9, RNASEL, STAB2, RARRES2, RELA, PRTN3, IL23R
Column: pnas.2119759119.sd04.xlsx-host_defense-Host_defense_gene_set

Genes (215): TSTD1, SEC61A1, HDLBP, PGLYRP1, WFDC2, GALNT4, KLF5, SDF2L1, TENT5A, S100A1, NRIP1, GALE, PPIB, DERL3, DPM3, SEC11C, S100A14, PPDPF, LDHD, RAB25, ATP2A3, TRAM1, CLDN3, CD82, BPIFA1, KNG1, SLC31A2, RBM47, LBP, CYP1B1, EGF, SRD5A1, DNAJC22, GATM, UGT1A6, NIPAL2, RPL28, MANSC1, SEC61B, UCHL3, ARFGEF3, ELF5, KRT7, RIDA, KRT18, HID1, CYB5A, CHCHD10, A2M, ERP29, LRATD2, EIF4EBP3, GMDS, RPN1, HSD17B2, GNPNAT1, GABRP, SPCS1, TC2N, CRELD2, NUCB2, RHOV, CRYM, CITED4, TXNDC16, TMEM254, TMEM9, PRR15L, RPL22L1, SLC28A3, TFF3, SPINT2, ELAPOR1, CYP4B1, CHPT1, SRPRA, PRDX5, CCL28, SIL1, RPS15, ST3GAL4, TAC4, SLCO1A2, VMO1, GPT2, PHGDH, NDUFA7, SLC5A1, RPL10, SRM, RPS10, SERP1, GGH, SH3BP4, CLDN4, PRDX4, BRICD5, TRABD, CLU, ABRACL, ETV1, XBP1, APOE, TMEM98, NUPR1, SYNGR1, ATP5MC1, LCN2, BPIFB1, SPP1, FRZB, TNFSF13, VAT1, ATOX1, NIPSNAP2, NDRG2, CLDN10, OGFOD3, KCNN4, ALDH1A3, PTPRF, GNE, RCBTB1, OBP2B, CNPY2, CDH1, PPARGC1A, DGCR6L, MCRIP2, SDC4, EEF1D, PAM, IQGAP2, AQP5, OSTC, STK39, ATP1A1, CISD3, FKBP11, F5, PRSS8, MSLN, EHF, ESRRA, BHLHA15, ERGIC1, REEP5, SELENBP1, SPDEF, RAC2, KRT8, SLC22A23, NDUFA12, RPL7A, PAEP, RPS2, SERINC2, NANS, MRPS18A, FAM174B, P4HB, TESC, PYCR1, CFD, FXYD3, LMF1, CADPS2, SSR1, SSR4, PHLDA1, STARD10, KRTCAP3, ST6GALNAC1, CREB3L1, B4GALT4, CRISP3, TPD52L1, GCHFR, CEACAM1, F3, CHID1, AZGP1, SLC39A8, CREB3L4, LRRC26, TPT1, SSR3, RNF130, ALG5, ESRRG, AQP3, PAX9, CLCA2, EPCAM, FOLR2, SLC46A2, PIGR, ADCY8, FAM3B, RPL13, GPD1L, HOMER2, CRACR2B, BACE2, LTF, CA8, ETFB, SSR2, SLC12A2, TSPAN33, GFUS, OLFM4, DMBT1, CGNL1, MLPH
Column: pnas.2119759119.sd02.xlsx-Summary-Cell_type_signature

Genes (682): ZNF609, ARPP19, KLF7, HSP90AB1, CAPN2, NRBP1, HDAC7, VIM, PGM2, PTPN18, PTPRM, RBM3, PNRC2, ADGRG1, NOP58, SH3BGRL3, SNTB2, CCT4, LPAR6, TRA2B, HSPH1, CYFIP1, ZFP36L2, SPRY1, NPR1, ARL6IP6, CDC42EP1, PODXL, TAGLN2, CCND3, NFE2L1, MTX1, MEAF6, CWF19L2, GMNN, ADAMTS9, RAP1B, PSMD4, EFNB2, IFNAR1, PLPP3, RPL37, ANXA2, CLIC2, MGST3, HNRNPA0, TCN2, EWSR1, TMSB4X, B2M, CD81, CLDN5, TACC1, CTNNB1, RNF122, FAM111A, GADD45A, RHOC, NAV1, ZDHHC12, SYPL1, APLNR, PLK2, SNRPB, IFI6, CD46, RFTN2, RBM8A, HNRNPC, SPAG9, ITGB1, MMRN2, ENY2, TSC22D3, GALNT15, CORO1C, PCDH17, POLR2K, MYH9, JAM2, FKBP5, TAF1D, GSDMD, ACKR1, IGF2, HINT1, CCDC85B, HBP1, RAB5C, EFNA1, BCAP29, LUZP1, RPS28, SLC39A1, YBX3, DGKH, KITLG, MAPK3, SERINC3, TEK, APP, LXN, UBE2D3, ITGA6, SSB, ZFP36L1, PTTG1IP, PEF1, PRELID1, SGK1, ELF1, TSC22D1, CD74, UBC, YWHAB, PXN, RPS21, EIF2AK2, RPL7L1, CD99, GNAI2, RASA4B, SYF2, LFNG, COL4A2, NPC2, SOX18, NDFIP1, AKAP13, RPS15A, RALA, STRAP, BRD2, RPL3, ADGRF5, CLIC5, VWF, SRGN, JTB, SERBP1, LAMB1, ASRGL1, MEOX1, TAP1, ARHGDIA, TNFAIP1, TSPAN6, FLI1, SNRPG, MMP2, MGAT1, ELK4, HYPK, HOOK3, NCOA7, ITGA5, PRCP, IER2, CAVIN3, ENO1, COX17, KANK3, CAVIN2, TPM4, RPL35, PALM2AKAP2, ERG, SRSF3, RESF1, SNAP23, SASH1, ITGA1, TCEA2, RAMP2, ZBTB16, NAA20, IRF2BPL, PKN3, CD40, FKBP1A, EIF1, ITM2A, CDC42EP3, ID3, IRF1, S100B, FHIP1B, OPTN, SLU7, RPL23, RDX, HMGB1, LMNA, PCMT1, SIAH1, LRRFIP1, RGL2, PAK2, NEDD9, CYSLTR2, TPST2, ANXA5, LGMN, TCF4, SMAGP, PDLIM1, RPS14, CKS2, THBD, LIMS1, MEF2C, PRKCH, CNBP, SETX, ARHGEF3, COQ10B, ADAM15, CLEC14A, GJA1, FAM110D, IFI44L, PLXND1, RAB13, STING1, SLC44A2, EPN1, APOOL, SEC11A, A4GALT, COL15A1, PTPRB, GAS6, TXNDC17, TUBB, RRAS, RHOB, NTAN1, HSD3B7, KLF13, FAU, SBDS, SRSF7, LEPROT, PTMA, VASP, CFL1, LTBR, TSPO, HEG1, TJP1, DDX5, PSMB8, SNX3, PEA15, MYO1C, SRSF5, SLC2A3, ITM2B, ELK3, S100A10, OSTF1, TM4SF1, LRG1, EIF4H, GINM1, EML4, PRR12, DNAJA1, PALMD, GLUD1, CD151, ABLIM3, FOXP1, UBXN1, NHERF2, BHLHE40, RPS3, PTMS, PPP1R15A, MDK, CDH13, NR1H2, PKM, MAX, CNIH1, ABLIM1, GNG5, PLAT, SH2D3C, TP53, FSCN1, PSMA6, SHROOM4, CLDND1, ID2, LYPLA1, CCL24, BNIP2, PRRC2C, CD320, RPS27A, BTF3, CAPZB, PLEC, SDCBP, TMED9, SERF2, JAK1, RPS20, ELOVL7, TRIB2, ENTPD1, PLS3, GPIHBP1, PDK4, SPTBN1, FABP5, ABCB1, CDC42EP5, KIAA1191, FBN1, CD36, AIP, SPTAN1, FMO1, PPFIBP1, WWTR1, SARNP, IPO11, WSB1, IFRD1, CD59, UBA52, TUBB6, PLXDC2, NAA38, PSAP, INSR, TPD52, TNFSF10, TRA2A, CALCRL, VEGFC, MAGI1, CTNNA1, ARHGEF2, DDX17, AFDN, GGTA1, ARAP3, HNRNPH1, HNRNPF, TPM3, EMP1, SYNE2, EDN1, ISG15, TIMP3, NPDC1, DNAJB4, CYYR1, JUNB, GADD45B, CAV1, HTRA1, ECSCR, RHOG, F2R, TNS2, NDRG1, RBM39, MRPS25, IL33, UTRN, NFKBIA, AHNAK, WFDC1, SCPEP1, DDX3X, APOA1, RPL22, MAP1LC3B, BIRC3, AQP1, RPIA, CXCL2, RPS6KA3, DDX21, HNRNPM, PLPP1, ENG, KTN1, ARL6IP1, TXNIP, CHMP5, APBB2, HYCC1, NID1, FXYD5, PPP3CA, CAVIN1, RUNX1T1, SEC62, FAM107A, DNAJC8, MGLL, TSPAN13, CD63, PPP2R5A, STMN1, H2AZ1, CLEC2B, ETS1, APOLD1, EHD2, TNIP1, GRN, GNG11, FCGRT, PHF5A, RALB, SERINC5, SERTAD1, HSPA6, RGCC, CLEC2D, OAS1, CTSS, NCK1, IL13RA1, RHOA, KMT2E, CTSK, PRSS23, ADAM10, ECE1, BCAM, SLC38A2, BTG1, HYAL2, LIMS2, TAPBP, LTBP4, PLEKHO1, EIF4A1, ENPP2, MRTFB, NID2, PROS1, BZW1, MACF1, EID3, RAPGEF3, RBMS1, FXYD6, KLF6, TXNL1, ARHGDIB, ICAM1, VAMP8, GABARAPL1, CRK, CDH5, LMCD1, QKI, AKIRIN2, FLT1, DPYSL2, MBNL1, H3-3A, TANC1, TIMP1, ARHGAP29, RPS27, WASF2, ANP32E, FILIP1, RBM18, RFLNB, B3GNT3, POLR2I, KLF9, INO80C, ARL2, FNDC3A, U2AF1, PELO, ADGRL4, RPL26, ICAM2, MFNG, ARPC5L, STOM, TSPAN12, PSMA3, XTBD1, RASSF1, G3BP1, PPP1R10, CAV2, JMJD1C, ST8SIA4, PSME1, PECAM1, LDB2, MTUS1, SNRPD2, ARL15, NOP56, KLF2, RAB11A, PTBP1, CLEC3B, DUSP1, FOS, SH3BP5, SMIM15, DOCK9, TMEM88, SPARCL1, SHISA5, PDLIM4, FRYL, UBB, HSPB1, CTSB, GASK1B, AP1S2, CTSC, SKIL, STX11, PITPNC1, SMAD5, PLSCR1, SAFB2, PXDN, GPRC5B, ITIH5, LAPTM5, MARVELD1, MBNL2, TSNAX, RAC1, TMEM243, IGFBP7, MIF4GD, HEY1, CDC42, RAB14, TMSB10, HEXIM1, ROBO4, NRP1, SF3B6, ARL6IP5, PDE2A, MSN, RPS25, TIE1, REEP3, POMP, TMEM50B, SERPINH1, VSIR, ELOVL1, MED4, IRF9, MMP28, CLEC1A, PLVAP, YES1, CRIP2, SUMO1, PKN1, N4BP1, SCARB1, FOSL2, CHCHD7, ZFP36, MECOM, COL4A1, COL18A1, TAX1BP3, SRSF10, IFITM1, RASIP1, TRIOBP, TMEM204, TSPAN14, TGFBR2, RPS17, RPS29, TWF2, IL3RA, KDR, ID1, SORBS3, RSRC2, GPX1, POLR2J, CCNL1, LITAF, ACTR1A, LAPTM4A, GUK1, DDIT4, HSPA8, EMP2, SNRK, CMIP, GALNT18, MYLIP, GPCPD1, MYADM, PHACTR2, PKP4, CASTOR1, KLF4, TNFRSF1A, CASP7, FAM167B, JCAD, TMEM123, NOP10, DRAP1, S100A16, RGS2, PSME2, ETS2, CD47, HSPG2, RAB7A, GLO1, EMCN, ASS1, CALCOCO2, PFDN1, CNIH2, PPP2R2A, TMEM50A, S1PR1, RIT1, CD34, VAMP5, FUNDC1, FTH1, STX12, ARPC1B, SELENOP, MFAP1, FBLN2, IFITM3, RASAL2, ANXA7, KARS1, RPL15, APLP2, ANP32A, TUBA1B, ESAM, MYCT1, RRP15, TAP2, VAMP3, ARHGAP31, JAG1, SLC16A14, IFNGR1, SEM1, SAMM50, YWHAE, ELMO1, DYNLT3, TMEM230, UBR5, BTNL9, TMBIM1, EGFL7, CLK1, CLIC4, CD93, EIF4A2
Column: pnas.2119759119.sd02.xlsx-Summary-Unnamed_1

Genes (311): SFPQ, CSRP2, TP53I11, ID2, ITPK1, MGP, PPP1R12B, PLN, FHL5, EDNRA, MAOA, ARHGEF25, GTF2E2, MIDN, ENAH, IER5, ANKRD10, TRA2B, EHD2, IFRD1, ADAMTS4, LAMA4, KCTD20, NR4A2, PEMT, CAVIN3, BCL6, HADHA, LAMTOR4, RGS5, KLHL23, SLIT3, TGFB3, CACNA1H, CARD19, ACTB, CAVIN1, VCL, CLK1, MAT2A, HIVEP2, NR2F2, SOX13, BTG2, RBM24, CREM, EIF1, PGF, RASL12, SLC25A4, CKB, INF2, TGFB1I1, PDLIM5, RERGL, BCAS3, STUM, DCUN1D3, PDGFA, HSPB8, KLF9, SLC7A2, RBPMS2, RBPMS, ATP1B3, OAT, ROCK1, CPE, SMARCA5, STK38L, MCAM, RUNX1T1, CEBPB, SPARCL1, PAPPA, PPP1R12A, ITGA8, C1S, ITIH5, ZBTB16, UTRN, KANK2, KCNA5, CALM2, PPP1R15A, EIF4G2, HMGB1, UGP2, FABP4, NDUFB1, EIF1B, JAG1, MYL6, RARRES2, TPM1, FAT1, TM4SF1, HEXIM1, ATF3, CD151, ADGRA2, B4GALT5, PPP1R14A, CAV2, ZFP36, SMIM12, RELL1, BCAM, PACSIN2, RASD1, MAP3K20, CPT1A, PDGFRB, STOM, SLC4A7, DNAJB4, MEF2C, LMOD1, ID3, NAF1, ARPC1A, EGR1, ATP1A2, LRRC32, LAMA5, SOCS3, HIP1, TGM2, MFGE8, ITGB1, EFHD1, CYCS, CRYAB, TINAGL1, FOS, CCNL1, LAMB2, GPX1, VIM, FXYD7, APOD, KSR1, MSRB3, GJC1, RCAN2, AXL, CD99, CRIM1, ETS2, TRPC1, TACC1, NRP1, UBA2, CNN1, FOSB, EBF1, BHLHE40, ITIH4, NIBAN1, PLCB1, BGN, CRISPLD2, EHD1, BCAS2, PHLDB2, SORBS1, PTPRK, MEF2D, ADIRF, RASL11A, TCF21, EFNB2, PEAR1, CRTC3, NREP, OLFML2A, THBS1, PGM5, CALD1, GNB4, MCL1, GRK5, TOB2, FLNA, DSTN, PALLD, ARHGEF17, CIRBP, DDX3X, SLC38A2, ZFP36L1, FILIP1, TMEM51, SSPN, LBH, BTG1, ARHGEF7, HIGD1B, KLF10, MYL9, ISYNA1, DDX5, PHLDA3, ADGRE5, KANK1, EDNRB, SPC24, COQ10B, TLN1, HSP90AA1, SLC8A1, EIF4A2, VCAM1, LAMC1, GJA4, MDH1, FILIP1L, SYNPO2, ATP1B2, IRAG1, CDK19, USP6NL, GUCY1A1, COL27A1, HMGN2, INPP4A, AFF4, ZEB2, NUDT4, ZFHX3, TPM2, MXRA7, DLC1, CSRP1, JUND, TNS1, FOSL2, MYC, TIMP3, PTP4A3, CDKN1A, HEY2, GALNT18, LGALSL, CLIC4, RRAD, CAV1, PICALM, LHFPL6, SMTN, YBX3, CNN3, CBX6, GEM, MYLK, LMO4, BRD2, IER2, WSB1, DBNDD2, EPS8, ATP2B4, ANGPT4, PPP1CB, IGFBP7, GADD45A, TAGLN, MFHAS1, SMARCD3, JUNB, GUCY1B1, LGALS1, LPP, RAP1A, DUSP3, ELL2, SLC2A3, MYH11, ADCY6, COXFA4L2, C1QTNF1, HADHB, PDLIM7, FGF7, NOTCH3, ACTN4, KCNE4, CCL2, BNIP3, RNF122, TRPV2, COL18A1, CDKN1C, UGCG, ITGA7, SELENOK, RGS16, MAPRE2, HIPK3, ARHGAP1, PFN2, SH3PXD2A, TCAP, GADD45B, SORBS2, CSRNP1, NR4A3, ACTA2, FBLIM1, SYNM, DMPK
Column: pnas.2119759119.sd02.xlsx-Summary-Unnamed_2; pnas.2119759119.sd02.xlsx-SM1-Smooth_muscle_cell_1

Genes (728): ATP2A2, ARMC3, MED31, ZC2HC1A, TKT, CFAP100, FAM3D, ATF3, TMEM231, ZNF146, DRC1, PRDX6, TEKT1, CEP290, PLEKHS1, MOB1B, CSPP1, SDF4, ODAD4, PDE6C, RAB11FIP1, DUSP14, ARHGEF38, LPGAT1, CFAP73, LRRC74B, DNAJA4, TSNAXIP1, PTPRJ, ANKFN1, FANK1, SAT1, DAZAP2, DYNC2I2, DDAH2, MAPRE3, HECTD1, CFAP52, SSBP4, GNG5, CFAP20, CCDC33, VAMP8, CFAP157, ANKRD22, CFAP44, CFAP126, HINT2, MCRIP1, MYH14, SLC20A2, UBLCP1, PCNX4, FAM81B, LRPPRC, MIF, TEKT2, DNAH1, CXADR, KCNK1, MUC16, MDK, CHMP2A, ALDH3B1, RWDD4, ZKSCAN1, NDUFA2, ELOB, RNFT1, CTNND1, HIPK3, CMTM8, SEMA3E, DTHD1, DRC9, DYNC2LI1, DPY19L4, CYB561, PAOX, IFITM3, KIF27, KLF5, ACAT2, SAXO4, SERPINI2, RBM47, ANK3, NDFIP2, PTPN3, HYDIN, TIMM17B, ACSF2, FOXA1, IFT88, ORMDL2, BCAS1, PTP4A1, RUVBL1, MPHOSPH6, PIR, ODAD2, PSMA2, ODF2L, KRT8, PDCD6, DNAI2, MVP, FBXO9, NEDD8, GABARAPL2, GPX2, CP, EFHC1, MNS1, NADK, PLEKHG6, SRP9, CCDC187, ATOX1, EPHX1, CLDN7, F3, BLCAP, NME9, CKB, SERPINB5, CFAP69, F2RL1, ERICH2, STOML3, TNFAIP8, MGMT, FMO3, AXDND1, AGR2, POR, GOLGB1, CFAP263, KAZN, PRDX1, ABRAXAS2, DPY30, SAA2, AKAP9, CLXN, TACC2, SLC16A11, CDC14A, CNDP1, ANXA2, ADIG, ATXN2, ADGB, SRSF2, SMIM10, SAP18, TMEM59, PAM, LRRC23, CLTA, CFAP46, ARL6IP1, KLHDC7A, DPCD, MORN5, TTC21A, SC5D, EPCAM, TUBB4B, MTA1, YWHAE, VMA22, AGBL2, LAMTOR2, RAB25, TPPP3, WBP1, DRC10, IRF6, B9D1, SLC44A1, MAT2B, ZMYND10, CFAP54, ENPP2, MT-ND1, ZNF609, PROM1, MKRN1, CAST, DYNLT2B, PRR13, NUDT16, MAN1A2, RPGR, UBXN11, NAA38, METTL9, DEUP1, SLC9A7, DNAI3, MORN2, DYNLL2, CCP110, CFAP65, LSM4, IFT172, TM9SF2, DNAAF1, SPAG6, PGD, MARCKSL1, FANCI, PDCL2, RSPH3, GCC2, DNAL4, RIIAD1, TCP11, GSTO1, DAW1, TRIB1, GMDS, CLHC1, RABGAP1L, MIPEP, NNAT, PNRC1, SPATA6L, SH3GLB1, PRXL2A, CDHR4, FAM216B, IRX3, INO80B, DZIP1L, UROS, AKAP14, SPHKAP, HTATIP2, WFDC3, TSPAN19, SARAF, ACSL3, RIBC2, DNAH3, CFAP45, IFT46, COQ4, DUSP29, EFCAB10, SMIM19, SMPD2, DNAL1, CATIP, TSPYL1, PFDN5, CCDC146, GRTP1, NFKBIZ, WDR49, B3GNT5, HERPUD1, SREBF2, SIVA1, DDIT3, CFLAR, RNASEK, SPATA33, PLXNB2, TNNI3, GLIPR2, NIPAL1, RFK, HSD17B2, UBALD2, LRRC56, MRPL41, MGAT4C, TEX264, CYP4B1, CCDC160, TMC5, LDLRAD1, KIAA1549, GRHL2, ENSA, PRR15, LRRC46, SIRT3, CCDC78, IFT74, AQP3, FOXJ1, SMAD2, RTN4, PSME2, IL10RB, GABARAP, CFI, SMIM5, MGST1, SPATA6, MAK, CFB, IFT20, HMGCR, LHB, MSMB, MT-ND5, HIPK1, TNIP3, H3-3A, NIN, JUND, S100A13, ANG, FAM161A, LRRC18, MED29, SLC5A3, ARMC2, IFT52, FAM107B, TM9SF1, VWA3A, MT-ND2, UBE2A, EEIG2, FAM162A, WDR13, NELFE, DRC12, CIMAP1B, GET1, CEP83, SLIRP, ROPN1L, NEK10, DNALI1, ATP6V1G1, SULT2B1, SPAG16, SELENOF, NHERF1, HSD17B8, SERPINB6, ARHGAP5, DRC3, TXN, WDR38, FBXW9, ADI1, SPAG7, UBXN10, RPA3, GSR, NSUN7, CDH1, INSIG1, EPB41L5, WFDC2, CPD, CAPSL, LAPTM4B, MED24, UAP1, KCTD17, RUVBL2, BBS2, NDUFB5, SCIN, MAPK1, RPS6KA3, DNAAF11, ALDH1A1, CIB1, GSPT2, ADORA2B, SPACA9, CDC50B, MISP3, ELOF1, SOD1, CLDN4, SFT2D1, NUDC, UBL5, ACSM3, CUTA, GALNT18, TSPAN1, NPHP1, MRPS6, PTPN18, FBXO15, IQCE, AKR1C1, PIH1D2, AIF1, AK9, ELF3, TMEM125, STK33, CAPS, MAPK15, CFAP161, RGS4, IFT25, FMC1, RBM38, CLDN3, COQ7, CEP170B, PRRG4, TRIM29, PRR29, FMO2, CACNG6, OCLN, DYNLRB1, TMEM170A, DCDC2B, CYBA, DHRS9, CFAP210, OAZ1, TMPRSS2, CEBPB, FTH1, BSCL2, CETN3, RGS22, SLPI, CBY1, ATP11A, TRAK1, ECHS1, ATP5ME, SCD, FBXW10B, MORN3, TIPE1, DNAH11, SERTAD1, TOGARAM1, NSMCE1, AK1, PRR15L, MT-ND3, NUDT14, SPAG8, DNAI4, LAP3, LRPAP1, ATP2C2, DNAH10, ERICH5, LCN2, SMIM22, DRC11, ADSS2, PLS1, SPA17, SCNM1, SORT1, SPATA18, COX7A1, CCDC40, EGLN3, C4BPA, MARS2, FBXO36, MICOS10, TTLL9, BABAM2, NME7, PKIB, GNG12, GK, RHPN2, MAP9, PGRMC1, CETN2, DCDC2, FMO5, SOBP, FARSB, SPAG17, IFT22, CEBPD, TUBA4A, MOK, TRAPPC2L, TF, PEPD, ARL4A, CEP126, GCLC, CHRAC1, LRRC36, EYA2, DNAJB13, STRBP, ENKUR, LLGL2, EFCAB12, DNAH7, CTSL, ZC2HC1C, DNAH5, RNASE4, BLVRB, ENKD1, FBXL20, CHIC2, LSM14B, MAL2, APPL2, TMC4, TMEM216, IDO2, AKR1C8, SQLE, DNAH12, KRT19, RSPH14, CALM1, BMP2K, GJB3, SNTN, CHMP4B, DYNLT1, UBE2B, SNRPB2, TRMT9B, CDHR3, DEGS1, DNAH2, LRRC10B, ANXA1, CLCN3, DYNLL1, FDPS, UBL3, TACSTD2, GLUL, PSENEN, ARRDC1, LGALS3, RSPH4A, MYOF, ALCAM, SLC44A4, HYI, LSM6, LMO7, CCNA1, MYCBP, DUSP5, PPM1G, KLF4, TDRP, PLSCR1, CD55, TOM1L1, PSMB1, FAM174A, KATNB1, WDR90, CTXN1, PSMA4, ERICH3, SLC25A33, TST, TTC38, WDR54, SPATA24, CIPC, MT-ND4, SOX21, ZMAT3, AK8, BRI3, MMP7, SLC39A8, DYNLT4, RSPH9, GLYR1, ST6GALNAC2, PTOV1, B3GNT7, CCDC181, ECT2L, HSBP1, IFT27, CFAP77, GRAMD2B, SAXO2, ROPN1, MLF1, CFAP144, G6PC3, CD9, FAM221A, QPCT, LRRC71, H2BC5, SPEF1, GPX4, CCDC39, HMGCS1, ANKRD12, CACHD1, CCDC170, B9D2, FHAD1, TUBA1A, CIMIP2B, FAM229B, RBX1, PCM1, PACRG, LRRIQ1, S100A6, SLC26A2, CFAP70, MUC5AC, NDUFAF3, OGFOD2, CFP, IDO1, LRRC51, GJB7, CCDC190, OSCP1, RABL2B, MSMO1, DRC7, NAT14, ENHO, DYDC2, ZDHHC1, SLC2A13, PKIG, SPEF2, FTL, GLIS3, CYSTM1, DRC2, TSTD1, KIF3B, TPI1, IQUB, AHSA1, IRF3, SLC2A1, BAIAP2L1, CCDC17, GEMIN5, EZR, TMEM45B, TSC22D1, IFT57, HNRNPF, LZTFL1, IFT43, DNAH6, RNF130, HCAR2, GON7, DNAH9, ANXA4, DYNLRB2, MT-ATP6, NQO1, IFI6, MAP1B, SNX4, VNN2, BCL10, CAPNS1, RFX3, SPATA17, USP2, CLN3, ANKRD42, IFFO2, ANXA8, TOGARAM2, CDKL1, PERP, CD68, VEGFB, ANKRD66, KRCC1, CDC26, TMEM42, ENO4, SYNE1, NDUFB4, DEGS2, CHCHD5, SOX2, NEDD4L, PRKCG, TMT1A, TMEM54, PFDN2, KLHDC9, AK7, MT-ND4L, MRPL22, NDUFB2, PSMA7, TMEM212, RSPH1, ENPP4, SYAP1, BRD7, PADI2, LY6E, PTBP3, TTLL1, CIBAR2, CALML4, PPIL6, ZMYND12
Column: pnas.2119759119.sd02.xlsx-Summary-Unnamed_3; pnas.2119759119.sd02.xlsx-Cil-Ciliated_cell

Genes (212): MAML2, FERMT2, KRT23, MPZL2, TXNIP, FZD1, SERPINH1, OSR1, FTL, DSP, GPC3, COL9A2, AJUBA, ID4, MYLIP, SNTA1, TEAD1, NUCKS1, POSTN, ATP2A2, KITLG, NEXN, GOLIM4, EFHD1, HMGN3, CBR1, DSTN, ATP1B3, DLK2, NREP, TPM1, CEBPD, VPS36, IL1RAP, MGP, NFIC, GYG1, SERTAD4, KRT14, HNRNPA1, DST, RTN4, PARVA, TNFAIP8, P3H1, CD200, RGS2, RSU1, PDGFC, BCAM, TAGLN, PDLIM7, ACSL3, CFI, PPM1K, VSNL1, DEK, EIF3L, ITM2C, CEBPB, CIRBP, HSP90AB1, ZNF704, DHRS3, CCN2, COL4A2, CTNNB1, SESN1, SLC39A14, WLS, CTSV, PIK3R1, PTGES, CNN2, CPM, GNG2, APOD, TGFB1I1, S100A11, CRISPLD1, PLPP3, MAP1B, AK3, RBP1, DAG1, FHL3, GSTA4, SELENOW, CNN1, FBLN2, NDRG4, ADAMTS9, CCN1, F3, VIT, ITGA6, TNFRSF21, PDZRN3, SSPN, MFGE8, CALD1, FBXO32, PDGFA, SFRP1, ACTB, FOSB, TP63, FLNA, BOC, TRIM29, BEX3, ARPC5, LAPTM4A, NFIB, LPP, KRT19, PTGDS, KRT5, ACTN4, VAV3, KCTD1, ZNF277, DUSP6, ANKH, TFAP2C, LGALS1, MYL9, SERPINB5, SCP2, RND3, GRINA, PLIN2, IGFBP5, NTRK2, IRF6, FGFR1, EGR1, LAMB3, EID1, IRX3, TFAP2A, GJA1, MEF2A, CCNG1, PCP4, MYH11, WNT5B, LAMB1, KRT17, NTF3, TAX1BP1, SNAI2, CTDSPL, DSC3, FGL2, SAMD5, COL7A1, AMD1, MARCKS, MYLK, RBBP8, SOX9, ZYX, SPARC, PDLIM3, GAS6, KCNMA1, TMEM123, HMGN2, FXYD3, ETV5, PI15, PSAT1, ISLR, ARHGEF25, FABP7, ACTN1, MSRB3, FOS, OAT, CTSC, B3GLCT, TPM2, CHD9, ACTA2, PRNP, MATN2, JUN, TRIP6, TCF7L2, SCRG1, NTRK3, KIAA1217, LAMA3, CXCR4, KRT15, COL17A1, PERP, TGFBR3, RBPMS, CFH, SRSF7, IER3, C3, ETV4, ZFP36L2, ACTG1, TCF7L1, P3H2, CLIC4, NIBAN1, ETFB
Column: pnas.2119759119.sd02.xlsx-Summary-Unnamed_4; pnas.2119759119.sd02.xlsx-Myoep-Myoepithelium

Genes (178): COL3A1, PLAU, RPL36A, GPC3, TIMP3, FGF7, PLN, CXCL2, TNC, MAOA, DDR2, MYC, SYTL2, ANXA6, COL6A2, COL5A2, CCDC80, C1QTNF1, SERPING1, CH25H, SYNPO2, BLOC1S1, ARHGDIB, PRRX1, APOD, SEMA5A, COL5A3, REM1, GADD45B, WSB1, EDNRA, FHL5, LAMC1, OLFML2B, SRPX, GEM, HSPB6, RPL37, ANTXR1, NBL1, CAV1, LGALS1, GJC1, GJA4, CPM, COL1A2, CAV2, KLF10, FOS, COL4A2, S100A11, CALD1, EBF1, CNN3, ID3, GTF2E2, PDLIM7, BGN, PTMS, FRZB, CD44, FABP4, IGFBP7, FRMD3, EPS8, COL4A1, STON1, SPARCL1, SCD5, LGI4, ZFP36, CWC15, NEURL1B, TMEM119, PDGFA, CAMK2N1, COXFA4L2, ARPC1A, PDGFRB, RASL11A, SLC2A3, TRPV2, SPARC, ITGA7, HEXB, ADAMTS4, CTSH, RSU1, C1S, ITGA1, ASPN, KCNJ8, IGFBP2, SELENOM, ITGB1, COL6A3, TGFB1I1, SCPEP1, DES, C1R, MFAP4, NOTCH3, RGS5, SDC2, ECM2, TAGLN, SLC7A2, TIMP1, GSN, AVPR1A, RERGL, RASD1, ZEB2, ISYNA1, ZFP36L1, AXL, NAALAD2, FSTL1, IMPDH2, SMTN, ITIH3, ARHGAP1, HIGD1B, VCAM1, PRELP, EMP3, FILIP1L, PLEKHA2, TNS1, RERG, COL1A1, LHFPL6, RARRES2, PKIG, PGM5, PPP1R15A, AJUBA, NPNT, HEYL, NR2F2, ACTA2, TM4SF1, RGS16, CCL19, LOXL2, FN1, MYH9, IRAG1, GUCY1A1, DLC1, GUCY1B1, MCAM, INPP4B, GALT, CCL2, MYO1B, FXYD7, EDNRB, NRP1, GPX1, TINAGL1, CYGB, PMP22, TIMP2, HOPX, TCF21, PEAR1, LPP, ACTN4, TNFRSF21, NAP1L1, MFGE8, ENPEP, FHL1, LAMB2, CAVIN1, CPE, EIF4A2
Column: pnas.2119759119.sd02.xlsx-Summary-Unnamed_5; pnas.2119759119.sd02.xlsx-Myofib-Serous_cell

Paper: PMC8794846 (part 1 of 2)
